Paper: PMC3552673
Gene lists read by software from the paper's tables and supplementary files (Rummagene). Names were converted to human gene symbols, whatever the organism studied; row order is not kept.

Column: 1755-8794-6-S1-S2.nxml--Symbol
Caption: expression adapted to environmental challenge. HPT cells were exposed to various concentrations of Cd2+, **4**  Cd2+ repressed genes in chronic cadmium-exposed human proximal tubule cells (13 days, p value < 0.001)PECIINPP5KFAM182ACYYR1C10orf28TIMM50GSPT1SNX10CD47NFIL3TMEM37SRRM1RAB42APLP2ATMINZNF358MYO1CPRKCSHLOC283788GALNT14GBASARPC4HTRA1ZNF107ELF1PATZ1KDM5BCOX10C11orf60PTMSSETD2H1FXDMKNCOX5BLRRC47LARGETNRC6BFZD2C19orf6WAPALSFRS12TNPO1SLC5A3FBXL20TTC19XPO5HNRNPH1QKIBRAFTELO2CTBP1PKP4KLC1LOC552889TSEN15HOXD10ADH5BTF3VCANSLC35F2
Genes (57): ADH5, APLP2, ARPC4, ATMIN, BRAF, BTF3, CD47, COX10, COX5B, CTBP1, CYYR1, DMKN, ECI2, ELF1, FBXL20, FZD2, GALNT14, GSPT1, H1-10, HNRNPH1, HOXD10, HTRA1, IFT46, INPP5K, KDM5B, KLC1, LARGE1, LRRC47, MYO1C, NFIL3, NIPSNAP2, PATZ1, PKP4, PRKCSH, PTMS, QKI, R3HCC1L, RAB42, SETD2, SLC35F2, SLC5A3, SNX10, SREK1, SRRM1, TELO2, TIMM50, TMEM259, TMEM37, TNPO1, TNRC6B, TSEN15, TTC19, VCAN, WAPL, XPO5, ZNF107, ZNF358
